Source: Rummagene, which extracts columns of genes from supplementary tables. Genes are given as human symbols even where the study used another organism, and not in the table's order.

Genes (1576): ABCA2, ABCA7, ABCD4, ABCG2, ABHD13, ABHD15, ACACB, ACAP3, ACP4, ACP7, ACTA1, ACTA2, ACTRT3, ACVR2B, ADAMTS15, ADAMTS16, ADAP2, ADAT2, ADAT3, ADCY6, ADM, ADNP2, ADO, ADORA2B, ADPRM, ADPRS, AEN, AFG1L, AGAP4, AGAP6, AGTPBP1, AIRIM, AJUBA, AKAP10, AKIRIN1, ALDH3A1, ALG11, ALG2, ALKBH2, ALKBH4, ALS2CL, AMDHD2, AMER1, AMH, AMIGO1, AMOTL2, ANGPTL4, ANKRD13B, ANKRD36, ANKRD36C, ANKRD40, ANKRD46, ANKRD49, ANKRD50, ANKRD52, ANKRD54, ANKZF1, ANO8, ANO9, AP3M2, AP5B1, AP5S1, AP5Z1, APBB3, APOL1, APOL2, ARF6, ARFGAP1, ARFIP1, ARFRP1, ARGLU1, ARHGAP40, ARHGEF17, ARHGEF19, ARID4B, ARID5A, ARK2N, ARL14, ARL14EP, ARL4A, ARMC5, ARMC7, ARMCX6, ARRDC3, ARVCF, ASAH2B, ASB16, ASCC3, ASCL2, ASPHD2, ASPNAT, ATF3, ATF5, ATF7, ATXN1L, ATXN7L3B, AUNIP, AVIL, AXIN2, B3GALT5, B3GALT6, B3GALT9, BAG5, BAHD1, BAK1, BAMBI, BARX2, BBS12, BCDIN3D, BCL11A, BCL2L2, BCL6, BCL7A, BCLAF3, BDNF, BET1L, BHLHA15, BHLHE40, BIN3, BIRC2, BLCAP, BLOC1S3, BLOC1S4, BMI1, BMP2, BMPR1B, BOK, BORCS6, BRD2, BTG1, BTG2, BTN2A1, BTN2A2, C17orf67, C18orf54, C19orf12, C19orf25, C1QTNF6, C1orf115, C1orf159, C1orf174, C1orf216, C1orf226, C1orf56, C1orf74, C21orf58, C21orf91, C2orf15, C2orf69, C2orf72, C3orf18, C4orf46, C5orf24, C6orf120, C6orf132, C9orf152, C9orf40, C9orf72, CABLES1, CABP4, CABYR, CAMKK1, CBX2, CBX4, CBX7, CCDC117, CCDC120, CCDC121, CCDC137, CCDC71, CCDC71L, CCDC78, CCDC97, CCN1, CCNG2, CCNL1, CCNL2, CCNO, CCNT1, CCRL2, CD274, CDAN1, CDC14A, CDC23, CDC25B, CDC42EP2, CDC42EP3, CDC42EP4, CDC42SE1, CDCA4, CDCA5, CDCA7, CDH24, CDK10, CDK20, CDK5R1, CDKN2D, CDPF1, CEBPA, CEBPB, CEBPD, CEBPG, CENPT, CEP162, CEP19, CEP97, CFAP161, CHAC1, CHAMP1, CHD2, CHIC1, CHMP6, CHRM3, CHRNA10, CHST3, CIAO3, CIPC, CISH, CIT, CKS2, CLBA1, CLCN7, CLDN23, CLDN4, CLIP4, CLUH, CMIP, CMPK2, CNEP1R1, CNOT12, CNPPD1, CNST, CNTF, COA7, COG2, COIL, COMMD5, COPS3, COQ10A, CPLANE2, CPNE7, CPSF7, CPTP, CRACR2B, CRCP, CREBZF, CRK, CRKL, CRTAM, CSAD, CSF2, CSK, CSRNP1, CSRNP2, CSTF2T, CTDSPL2, CTH, CTU1, CWC25, CX3CL1, CXCR6, CXXC5, CYB561, CYB561D1, CYBC1, CYP2R1, CYREN, CYTH1, CYTH3, D2HGDH, DACT1, DBF4B, DCAF16, DCLRE1C, DCUN1D2, DDI2, DDIAS, DDIT4, DDX10, DDX11, DDX28, DDX31, DDX39A, DENND2C, DFFB, DGKQ, DIPK1B, DIPK2A, DIRAS2, DLC1, DMBX1, DMPK, DMRTA2, DMTF1, DNAAF2, DNAJB2, DNAJB9, DNAJC30, DNMT3B, DOK3, DOK7, DOLK, DOLPP1, DPF1, DSTYK, DTL, DTX4, DUSP1, DUSP18, DUSP22, DUSP3, DUSP6, DUSP7, DYRK2, E2F2, E2F7, EAF1, EDRF1, EEF1AKMT3, EEIG1, EFNA3, EFNA4, EFNA5, EGLN2, EGR1, EID2, EIF1B, ELAC1, ELF1, ELF3, EMC9, EME2, EMILIN1, EMILIN2, EML3, ENGASE, ENPP5, EPC1, EPC2, EPHA10, EPHA2, EPHA4, EPHB3, EPN2, EPOR, ERF, ERFE, ETAA1, EVA1C, EXOC8, EXOG, EXOSC6, EZH1, FAAH, FADD, FAM110A, FAM110C, FAM168B, FAM174B, FAM193A, FAM217B, FAM219A, FAM219B, FAM220A, FAM241B, FAM53C, FAM89A, FANCC, FANCF, FAS, FASTKD5, FBF1, FBXL14, FBXL15, FBXL18, FBXL8, FBXO30, FBXO34, FBXO38, FBXO41, FBXO44, FBXO46, FBXO48, FBXO5, FBXO9, FBXW10B, FCHSD1, FEM1A, FEM1B, FEM1C, FERMT3, FGD1, FHIP2B, FJX1, FKBPL, FOS, FOXA1, FOXC1, FOXD1, FOXJ2, FOXK1, FOXP1, FOXQ1, FRAT1, FRAT2, FRMD3, FRMD4B, FRMD6, FRMD8, FRS2, FRYL, FSTL3, FUCA1, FUT1, FUT2, FUT4, FYN, FZD2, FZD5, FZD7, FZD8, GAB1, GAB2, GABARAPL1, GAD1, GADD45A, GADD45B, GARRE1, GATA2, GATA6, GATAD1, GATD1, GCC1, GCNT1, GDF15, GEM, GEMIN7, GFER, GFOD1, GFPT2, GIGYF1, GINS3, GJA3, GJB3, GLCCI1, GLI4, GLYCTK, GMEB2, GMNN, GMPPB, GNAI1, GOLGA8A, GON4L, GOSR2, GPR157, GPR37, GPR39, GPR63, GPRC5D, GPRIN2, GPT, GRB7, GRHL2, GRHL3, GRPEL2, GSPT2, GTF3C4, GTPBP2, GTPBP3, H1-2, H1-3, H2AC11, H2AC13, H2AC14, H2AC16, H2AC20, H2AC25, H2AC4, H2AC8, H2BC11, H2BC12, H2BC13, H2BC14, H2BC15, H2BC17, H2BC18, H2BC21, H2BC26, H2BC5, H2BC6, H2BC8, H2BC9, H3C12, H3C13, H3C7, H4C11, H4C12, H4C13, H4C2, H4C3, H4C4, HACL1, HAGHL, HASPIN, HAUS3, HAUS8, HBEGF, HCFC1R1, HCFC2, HCN2, HDAC10, HDHD3, HEATR5B, HELB, HEMK1, HERC2, HES1, HES4, HES6, HES7, HEXD, HEXIM1, HHEX, HIC2, HILPDA, HJURP, HK2, HOXA10, HOXA11, HOXA13, HOXA9, HOXB13, HOXB8, HOXD10, HOXD9, HPS6, HRCT1, HRH1, HSF4, HYLS1, IBA57, ID1, ID3, IDUA, IER3, IER5, IER5L, IFFO2, IFIT2, IFIT3, IFIT5, IFT52, IFT70B, IGSF9, IGSF9B, IL22RA1, IL24, IL36RN, IMP3, INAFM1, INAFM2, INAVA, ING1, ING2, ING3, ING4, ING5, INHBB, INKA2, INO80E, INPP5E, INPP5J, INTS5, INTS6L, IQCC, IRAK2, IRF1, IRF2BP1, IRF2BP2, IRF2BPL, IRGQ, IRS1, IRX3, IRX5, ISG20L2, ISL2, ISX, ITPKC, ITPR1, ITPRIPL2, JAGN1, JAM3, JMJD4, JOSD1, JPH1, JRK, JRKL, JUN, JUND, KBTBD6, KBTBD7, KCNE3, KCNJ11, KCNJ8, KCNK6, KCNV1, KCTD11, KCTD13, KCTD14, KCTD5, KCTD6, KDM5B, KDM8, KIAA0040, KIAA0232, KIAA1586, KICS2, KIF18B, KIFC2, KLF10, KLF11, KLF15, KLF16, KLF9, KLHDC10, KLHDC7A, KLHDC8B, KLHL12, KLHL17, KLHL21, KLHL25, KLHL28, KLHL42, KLHL9, KRABD5, KRCC1, KTI12, L3HYPDH, LARGE1, LAT2, LATS2, LCMT2, LDAF1, LDB1, LDLR, LEMD2, LENG8, LETMD1, LFNG, LGALS2, LHX6, LIMD1, LIME1, LIN52, LIPT1, LIPT2, LMBR1L, LMNTD2, LOC122539214, LPAR2, LPIN1, LPIN2, LPIN3, LPXN, LRATD1, LRATD2, LRFN4, LRIF1, LRP5, LRRC14, LRRC20, LSM11, LTB4R, LTB4R2, LUC7L3, LURAP1L, LUZP1, LYG1, LYPD6, LYSMD1, LYSMD3, LYSMD4, LZTR1, LZTS2, MAB21L4, MACIR, MAD1L1, MAFF, MAFG, MAFK, MAGEF1, MAML1, MAN2A2, MAN2C1, MANBAL, MAOB, MAP3K10, MAP3K8, MAPK12, MAPK14, MAPK8IP3, MARS2, MARVELD3, MAST3, MAT2A, MATCAP1, MAVS, MBLAC1, MBLAC2, MBP, MCL1, MCTP2, MDM4, MEAK7, MED10, MED18, MED22, MED26, MED27, MED29, MED7, MED9, MEPCE, METRN, METTL18, METTL3, METTL4, MEX3A, MFAP3, MFSD6L, MGAT2, MICAL3, MICALL2, MIEF2, MIER2, MIGA2, MIS12, MLLT10, MLPH, MMP14, MNT, MNX1, MOAP1, MOB2, MOB3C, MOCS3, MON1B, MOSMO, MPP3, MRFAP1L1, MRM1, MRPL49, MRTFA, MSANTD2, MSANTD4, MSL2, MSX1, MSX2, MTERF2, MTERF4, MTF2, MTHFD1L, MTHFR, MTNAP1, MTSS1, MTUS1, MTX3, MVD, MXRA8, MYBL1, MYCL, MYH3, MYOF, MYPOP, MYRIP, MZF1, NAA40, NABP1, NANP, NAT9, NBAS, NBEAL2, NBPF1, NBPF8, NCBP2AS2, NCK1, NCR3LG1, NDEL1, NDP, NDUFAF5, NECTIN4, NEIL1, NEK11, NEU3, NEURL1B, NFKBIA, NFKBIL1, NFKBIZ, NHLRC3, NIPAL1, NKIRAS2, NKRF, NKX3-1, NLGN2, NLK, NLRX1, NOL3, NOXA1, NPDC1, NR1D1, NR2C2AP, NR2F1, NRARP, NRBP2, NRF1, NRP1, NTN3, NUDT14, NUDT18, NUFIP2, NUP205, NXT1, OPA3, OPLAH, OPN1SW, ORC1, ORC6, ORMDL3, OSBPL7, OSGIN1, OSR2, OTUD1, OTULIN, OVOL1, OXLD1, OXSM, P2RY1, P2RY2, PABIR1, PALM3, PAN2, PANK3, PAQR6, PAQR7, PARP16, PARP6, PARS2, PASK, PATZ1, PAX8, PAXIP1, PCED1A, PCGF2, PCGF6, PDCD7, PDE12, PDE4D, PDE9A, PDIK1L, PDP1, PDP2, PDS5B, PDSS1, PDX1, PDXP, PELI1, PELI3, PELO, PER1, PET117, PEX11A, PEX11B, PEX12, PGAP3, PGBD2, PGBD4, PGGHG, PGS1, PHETA1, PHF13, PHLDA1, PHOSPHO2, PIBF1, PIF1, PIGBOS1, PIGC, PIGQ, PIK3R3, PILRB, PIM1, PIM2, PIM3, PIP4P1, PISD, PIWIL4, PKD1, PKDCC, PLAC9, PLAGL2, PLAUR, PLCD4, PLD6, PLEKHF1, PLEKHG4, PLEKHH1, PLEKHJ1, PLEKHN1, PLEKHO2, PLK2, PLPP6, PLXNA3, PLXNB1, PNISR, PNN, PNRC2, POFUT2, POFUT3, POFUT4, POLG2, POLR1G, POLR2D, POP7, POU5F1B, PPARA, PPCDC, PPFIBP2, PPM1F, PPP1R12C, PPP1R15B, PPP1R26, PPP1R3B, PPP1R3D, PPP1R3E, PRAG1, PRDM2, PRELID3A, PREP, PRIM2, PRKAB2, PRKCE, PRMT6, PRR14L, PRR15, PRR15L, PRR5L, PRRG1, PRRT3, PRSS3, PRX, PSCA, PSD4, PSMC3IP, PTAR1, PTBP2, PTGER2, PTPDC1, PTPRJ, PUS3, PWWP2A, PWWP2B, PXDC1, PYGO2, PYROXD2, R3HCC1L, RAB11FIP2, RAB11FIP5, RAB19, RAB2B, RAB33B, RAB9A, RABIF, RAI1, RANBP6, RAP2B, RAPGEFL1, RARRES2, RASGEF1B, RASSF1, RASSF10, RASSF7, RBM14, RBM43, RBM48, RBM4B, RBM5, RBMXL1, RBP5, RCCD1, RDH14, RECQL5, RELL2, RELT, RESF1, RFXAP, RGL1, RGL3, RHBDD3, RHEBL1, RHOB, RHOBTB1, RHOG, RHOV, RHPN1, RIC1, RICTOR, RIOX1, RIPK4, RIT1, RND3, RNF113A, RNF122, RNF126, RNF139, RNF146, RNF169, RNF19A, RNF207, RNF215, RNF217, RNF223, RNF227, RNF25, RNF34, RNF43, RNGTT, ROGDI, ROR1, RPP25L, RPP38, RPS6KL1, RPUSD2, RRH, RRS1, RSAD1, RSRP1, RTL10, RTL6, RTP3, RTTN, RUMY1, RUMY4, RUNDC1, RWDD2A, RWDD3, RXRB, S1PR2, SAC3D1, SACK1B, SAMD10, SAP30L, SASH1, SASS6, SAYSD1, SCAPER, SCIN, SCML2, SDHAF1, SDR39U1, SEC31A, SEC31B, SELPLG, SEMA3B, SEMA3C, SENP5, SENP8, SEPTIN1, SERTAD1, SERTAD3, SESN1, SF3B2, SGK1, SH2B1, SH3BP2, SH3BP5L, SH3RF1, SHFL, SHROOM1, SIAH1, SIAH2, SIK3, SIPA1, SIPA1L2, SIRAL2, SIX4, SIX5, SKIDA1, SLC16A8, SLC19A1, SLC19A2, SLC1A1, SLC25A24, SLC25A25, SLC25A27, SLC25A28, SLC25A29, SLC25A37, SLC25A42, SLC25A44, SLC26A1, SLC26A11, SLC26A6, SLC29A2, SLC2A1, SLC30A1, SLC30A4, SLC35C1, SLC35E4, SLC36A1, SLC37A1, SLC38A2, SLC39A13, SLC46A1, SLC4A3, SLC52A3, SLC61A1, SLC66A1, SLC67A1, SLC6A6, SLC6A8, SLC71A1, SLC7A5, SLC9A3, SMAD3, SMAD7, SMCO4, SMCR8, SMG5, SMG8, SMG9, SMIM12, SMIM13, SMIM47, SMYD4, SNAI1, SNAPC5, SNIP1, SNN, SNRNP35, SNX11, SNX33, SNX5, SNX9, SOCS2, SOCS4, SOCS5, SOCS6, SOCS7, SORL1, SOWAHB, SOWAHC, SOX12, SOX4, SP5, SPATA2L, SPATS2L, SPHK2, SPIN3, SPPL2B, SPRN, SPRTN, SRMS, SRSF7, SS18L1, STBD1, STK3, STK35, STON2, SUGP1, SULT1A1, SUOX, SUSD6, SWSAP1, SYCE1L, SYNJ2, SYT12, SYT8, SYTL1, TAB1, TADA1, TADA2B, TAF11, TAF1C, TAF7, TAF8, TAFAZZIN, TAOK2, TBC1D20, TBC1D22B, TBC1D24, TBC1D2B, TBC1D8, TBCC, TBCCD1, TDG, TEAD3, TEDC1, TEDC2, TEF, TEFM, TEKTIP1, TELO2, TENM3, TENT4A, TENT5A, TENT5C, TEPSIN, TERF2IP, TEX10, TEX14, TFAP2A, TFAP2C, TGFB3, TGIF2, THADA, THAP10, THAP11, THAP5, THAP6, THEM6, THSD1, TICAM1, TIFA, TIGD2, TIGD3, TIMM10B, TIMM29, TIMM8A, TJAP1, TK2, TLCD5, TLE4, TLNRD1, TM2D3, TMC8, TMCO6, TMEM101, TMEM102, TMEM106A, TMEM11, TMEM115, TMEM125, TMEM129, TMEM131L, TMEM139, TMEM140, TMEM167B, TMEM17, TMEM170A, TMEM170B, TMEM177, TMEM182, TMEM184A, TMEM185A, TMEM185B, TMEM186, TMEM203, TMEM221, TMEM243, TMEM250, TMEM259, TMEM267, TMEM41A, TMEM60, TMEM79, TMEM86A, TMUB2, TNFAIP1, TNFRSF10D, TNFRSF12A, TNFSF15, TNFSF9, TNK2, TNNI2, TNPO2, TOB1, TOB2, TOMM40L, TOPORS, TOR4A, TP53RK, TPM2, TRA2B, TRAF5, TRAM2, TRIB2, TRIB3, TRIM13, TRIM27, TRIM3, TRIM32, TRIM35, TRIM45, TRIM56, TRIM62, TRIM65, TRIM66, TRIM68, TRIO, TRMT10C, TRMT2A, TRMT61A, TRMU, TRPM2, TRPV1, TRPV3, TSC22D3, TSLIG2, TSPOAP1, TSSC4, TSTD2, TTC33, TUBGCP6, TUT1, TUT7, TWNK, TXLNA, TXNL4B, TYMP, TYSND1, TYW1B, TYW2, UBA2, UBALD1, UBIAD1, UBN1, UBOX5, UBR4, UBTD2, UFSP1, UNC119B, UNKL, UPF3B, UQCC4, USP24, USP27X, USP35, USP42, USP6NL, UTP14C, UVRAG, VAMP1, VANGL2, VCPIP1, VHL, VPS11, VPS13B, VPS18, VPS37C, VPS8, VRK1, VWA1, WDCP, WDR20, WDR27, WDR37, WDR4, WDR53, WDR5B, WDR6, WDR81, WDR89, WDR90, WEE1, WHR1, WIPF2, WNT5B, XKR8, XRCC3, YAE1, YJEFN3, YPEL2, YRDC, YTHDC1, YTHDF2, ZBED4, ZBED5, ZBED8, ZBED8L, ZBTB1, ZBTB26, ZBTB3, ZBTB32, ZBTB33, ZBTB37, ZBTB39, ZBTB4, ZBTB40, ZBTB42, ZBTB45, ZBTB47, ZBTB49, ZBTB5, ZBTB8A, ZC3H10, ZC3H12A, ZC3HAV1L, ZCCHC3, ZCCHC8, ZDHHC18, ZDHHC23, ZDHHC8, ZFAT, ZFC3H1, ZFP14, ZFP36L1, ZFP41, ZFP62, ZFP69, ZFTA, ZFYVE27, ZGLP1, ZGPAT, ZKSCAN2, ZKSCAN3, ZKSCAN8, ZMYND15, ZMYND8, ZNF10, ZNF101, ZNF107, ZNF112, ZNF12, ZNF121, ZNF136, ZNF160, ZNF165, ZNF169, ZNF17, ZNF174, ZNF180, ZNF181, ZNF182, ZNF189, ZNF211, ZNF212, ZNF215, ZNF217, ZNF226, ZNF227, ZNF232, ZNF234, ZNF235, ZNF239, ZNF24, ZNF248, ZNF260, ZNF263, ZNF274, ZNF275, ZNF280C, ZNF281, ZNF283, ZNF286A, ZNF316, ZNF318, ZNF319, ZNF322, ZNF324B, ZNF329, ZNF33A, ZNF33B, ZNF343, ZNF346, ZNF354A, ZNF354B, ZNF367, ZNF391, ZNF397, ZNF408, ZNF417, ZNF420, ZNF426, ZNF441, ZNF444, ZNF445, ZNF449, ZNF48, ZNF485, ZNF488, ZNF490, ZNF497, ZNF500, ZNF514, ZNF516, ZNF517, ZNF518A, ZNF518B, ZNF524, ZNF526, ZNF551, ZNF552, ZNF555, ZNF561, ZNF563, ZNF566, ZNF57, ZNF574, ZNF576, ZNF579, ZNF581, ZNF586, ZNF587, ZNF587B, ZNF589, ZNF594, ZNF596, ZNF607, ZNF609, ZNF619, ZNF620, ZNF624, ZNF628, ZNF629, ZNF641, ZNF644, ZNF646, ZNF655, ZNF668, ZNF670, ZNF672, ZNF680, ZNF69, ZNF691, ZNF692, ZNF696, ZNF697, ZNF70, ZNF708, ZNF71, ZNF710, ZNF717, ZNF718, ZNF721, ZNF74, ZNF740, ZNF747, ZNF749, ZNF75D, ZNF764, ZNF765, ZNF766, ZNF768, ZNF775, ZNF776, ZNF782, ZNF783, ZNF784, ZNF785, ZNF79, ZNF791, ZNF800, ZNF81, ZNF814, ZNF823, ZNF830, ZNF839, ZNF84, ZNF862, ZNF865, ZNF875, ZNF878, ZNF892, ZNHIT2, ZSCAN12, ZSCAN16, ZSCAN2, ZSCAN21, ZSCAN22, ZSCAN26, ZSCAN29, ZSCAN9, ZSWIM1, ZSWIM3, ZXDA, ZXDB, ZXDC
Column: 41467_2020_18266_MOESM6_ESM.xlsx-GANP_GO-terms-Unnamed_5
Caption: the nuclear pore and thereby to help to control gene expression during development and differentiation**3**  Supplementary Data 3

Genes (315): ABCG2, ACACB, ACP4, ACTA1, ACTA2, ADAMTS16, ADM, ADPRM, AFG1L, AGAP4, AGAP6, AGTPBP1, ALDH3A1, AMOTL2, ANGPTL4, ANKRD36, ANKRD36C, APOL1, ARFIP1, ARID4B, ARRDC3, ASCC3, ATF3, AVIL, AXIN2, BCL6, BHLHE40, BMI1, BRD2, CABLES1, CBX4, CCN1, CCNG2, CCNL1, CD274, CDC14A, CEP162, CFAP161, CHD2, CHRM3, CHRNA10, CIT, CMIP, CNST, CNTF, COG2, COPS3, CRTAM, CSF2, CSK, CSRNP1, CTDSPL2, CTH, CWC25, DCLRE1C, DDIT4, DDX10, DDX31, DDX39A, DLC1, DPF1, DTL, DUSP1, DUSP6, EGR1, ELF1, ELF3, EMC9, EPC1, EPC2, EPHA2, EPHA4, EVA1C, FAM193A, FAS, FBXO38, FBXO5, FBXW10B, FERMT3, FOS, FOXP1, FRMD3, FRMD4B, FRMD6, FRS2, FRYL, FUCA1, FYN, GAD1, GADD45A, GADD45B, GATA2, GATA6, GDF15, GEM, GFPT2, GMNN, GNAI1, GON4L, GRB7, GRHL2, GRHL3, H1-2, H1-3, H2AC11, H2AC13, H2AC14, H2AC16, H2AC20, H2AC25, H2AC4, H2AC8, H2BC11, H2BC12, H2BC13, H2BC14, H2BC15, H2BC17, H2BC18, H2BC21, H2BC26, H2BC5, H2BC6, H2BC8, H2BC9, H3C12, H3C13, H3C7, H4C11, H4C12, H4C13, H4C2, H4C3, H4C4, HACL1, HAUS8, HBEGF, HCFC1R1, HCN2, HEATR5B, HERC2, HES1, HJURP, HK2, ID1, ID3, IER3, IFT52, IL24, ING3, IRAK2, IRF1, ITPR1, JAM3, JUN, KDM5B, KLF10, KLF11, LARGE1, LAT2, LATS2, LDLR, LGALS2, LIN52, LPXN, LRP5, LYG1, MAD1L1, MAOB, MAP3K8, MBP, MCTP2, MED26, MED27, MIER2, MLLT10, MLPH, MTF2, MTHFD1L, MTSS1, MTUS1, MYH3, MYOF, MYRIP, NBAS, NBPF1, NBPF8, NDUFAF5, NEK11, NFKBIA, NFKBIZ, NR1D1, NRF1, NRP1, NUP205, OPN1SW, ORC1, OVOL1, PAXIP1, PCGF6, PDE4D, PDE9A, PDS5B, PDSS1, PELI1, PER1, PHF13, PIBF1, PIM1, PIM3, PLAC9, PLAUR, PLK2, PPARA, PPFIBP2, PRAG1, PREP, PRIM2, PRKCE, PRSS3, PTBP2, PTPRJ, RARRES2, RASGEF1B, RBM5, RGL1, RICTOR, RIPK4, RIT1, RND3, RNF126, RNGTT, ROR1, RRH, RTTN, SASH1, SCAPER, SCIN, SEC31A, SELPLG, SEMA3C, SF3B2, SGK1, SH3RF1, SIK3, SIPA1, SIPA1L2, SLC1A1, SLC25A24, SLC25A25, SLC2A1, SLC37A1, SLC38A2, SLC6A6, SLC6A8, SLC71A1, SLC7A5, SMAD7, SMIM47, SNAPC5, SNIP1, SNX5, SNX9, SORL1, SPATS2L, SRSF7, STK3, SUGP1, SYNJ2, TADA1, TBC1D22B, TBC1D8, TDG, TENM3, TEX10, TFAP2A, THADA, THSD1, TLE4, TMEM131L, TNFRSF10D, TRA2B, TRIO, TTC33, TUT7, TYW1B, UBA2, UBR4, USP24, USP42, USP6NL, UVRAG, VPS11, VPS13B, VPS8, VRK1, WDR37, WEE1, YRDC, YTHDC1, ZBTB49, ZC3H12A, ZCCHC8, ZFAT, ZMYND8, ZNF180, ZNF217, ZNF274, ZNF367, ZNF408, ZNF57, ZNF596, ZNF624, ZNF79, ZNF823
Column: 41467_2020_18266_MOESM6_ESM.xlsx-GANP_GO-terms-Unnamed_8
Caption: the nuclear pore and thereby to help to control gene expression during development and differentiation**3**  Supplementary Data 3

Genes (1261): ABCA2, ABCA7, ABCD4, ABHD13, ABHD15, ACAP3, ACP7, ACTRT3, ACVR2B, ADAMTS15, ADAP2, ADAT2, ADAT3, ADCY6, ADNP2, ADO, ADORA2B, ADPRS, AEN, AIRIM, AJUBA, AKAP10, AKIRIN1, ALG11, ALG2, ALKBH2, ALKBH4, ALS2CL, AMDHD2, AMER1, AMH, AMIGO1, ANKRD13B, ANKRD40, ANKRD46, ANKRD49, ANKRD50, ANKRD52, ANKRD54, ANKZF1, ANO8, ANO9, AP3M2, AP5B1, AP5S1, AP5Z1, APBB3, APOL2, ARF6, ARFGAP1, ARFRP1, ARGLU1, ARHGAP40, ARHGEF17, ARHGEF19, ARID5A, ARK2N, ARL14, ARL14EP, ARL4A, ARMC5, ARMC7, ARMCX6, ARVCF, ASAH2B, ASB16, ASCL2, ASPHD2, ASPNAT, ATF5, ATF7, ATXN1L, ATXN7L3B, AUNIP, B3GALT5, B3GALT6, B3GALT9, BAG5, BAHD1, BAK1, BAMBI, BARX2, BBS12, BCDIN3D, BCL11A, BCL2L2, BCL7A, BCLAF3, BDNF, BET1L, BHLHA15, BIN3, BIRC2, BLCAP, BLOC1S3, BLOC1S4, BMP2, BMPR1B, BOK, BORCS6, BTG1, BTG2, BTN2A1, BTN2A2, C17orf67, C18orf54, C19orf12, C19orf25, C1QTNF6, C1orf115, C1orf159, C1orf174, C1orf216, C1orf226, C1orf56, C1orf74, C21orf58, C21orf91, C2orf15, C2orf69, C2orf72, C3orf18, C4orf46, C5orf24, C6orf120, C6orf132, C9orf152, C9orf40, C9orf72, CABP4, CABYR, CAMKK1, CBX2, CBX7, CCDC117, CCDC120, CCDC121, CCDC137, CCDC71, CCDC71L, CCDC78, CCDC97, CCNL2, CCNO, CCNT1, CCRL2, CDAN1, CDC23, CDC25B, CDC42EP2, CDC42EP3, CDC42EP4, CDC42SE1, CDCA4, CDCA5, CDCA7, CDH24, CDK10, CDK20, CDK5R1, CDKN2D, CDPF1, CEBPA, CEBPB, CEBPD, CEBPG, CENPT, CEP19, CEP97, CHAC1, CHAMP1, CHIC1, CHMP6, CHST3, CIAO3, CIPC, CISH, CKS2, CLBA1, CLCN7, CLDN23, CLDN4, CLIP4, CLUH, CMPK2, CNEP1R1, CNOT12, CNPPD1, COA7, COIL, COMMD5, COQ10A, CPLANE2, CPNE7, CPSF7, CPTP, CRACR2B, CRCP, CREBZF, CRK, CRKL, CSAD, CSRNP2, CSTF2T, CTU1, CX3CL1, CXCR6, CXXC5, CYB561, CYB561D1, CYBC1, CYP2R1, CYREN, CYTH1, CYTH3, D2HGDH, DACT1, DBF4B, DCAF16, DCUN1D2, DDI2, DDIAS, DDX11, DDX28, DENND2C, DFFB, DGKQ, DIPK1B, DIPK2A, DIRAS2, DMBX1, DMPK, DMRTA2, DMTF1, DNAAF2, DNAJB2, DNAJB9, DNAJC30, DNMT3B, DOK3, DOK7, DOLK, DOLPP1, DSTYK, DTX4, DUSP18, DUSP22, DUSP3, DUSP7, DYRK2, E2F2, E2F7, EAF1, EDRF1, EEF1AKMT3, EEIG1, EFNA3, EFNA4, EFNA5, EGLN2, EID2, EIF1B, ELAC1, EME2, EMILIN1, EMILIN2, EML3, ENGASE, ENPP5, EPHA10, EPHB3, EPN2, EPOR, ERF, ERFE, ETAA1, EXOC8, EXOG, EXOSC6, EZH1, FAAH, FADD, FAM110A, FAM110C, FAM168B, FAM174B, FAM217B, FAM219A, FAM219B, FAM220A, FAM241B, FAM53C, FAM89A, FANCC, FANCF, FASTKD5, FBF1, FBXL14, FBXL15, FBXL18, FBXL8, FBXO30, FBXO34, FBXO41, FBXO44, FBXO46, FBXO48, FBXO9, FCHSD1, FEM1A, FEM1B, FEM1C, FGD1, FHIP2B, FJX1, FKBPL, FOXA1, FOXC1, FOXD1, FOXJ2, FOXK1, FOXQ1, FRAT1, FRAT2, FRMD8, FSTL3, FUT1, FUT2, FUT4, FZD2, FZD5, FZD7, FZD8, GAB1, GAB2, GABARAPL1, GARRE1, GATAD1, GATD1, GCC1, GCNT1, GEMIN7, GFER, GFOD1, GIGYF1, GINS3, GJA3, GJB3, GLCCI1, GLI4, GLYCTK, GMEB2, GMPPB, GOLGA8A, GOSR2, GPR157, GPR37, GPR39, GPR63, GPRC5D, GPRIN2, GPT, GRPEL2, GSPT2, GTF3C4, GTPBP2, GTPBP3, HAGHL, HASPIN, HAUS3, HCFC2, HDAC10, HDHD3, HELB, HEMK1, HES4, HES6, HES7, HEXD, HEXIM1, HHEX, HIC2, HILPDA, HOXA10, HOXA11, HOXA13, HOXA9, HOXB13, HOXB8, HOXD10, HOXD9, HPS6, HRCT1, HRH1, HSF4, HYLS1, IBA57, IDUA, IER5, IER5L, IFFO2, IFIT2, IFIT3, IFIT5, IFT70B, IGSF9, IGSF9B, IL22RA1, IL36RN, IMP3, INAFM1, INAFM2, INAVA, ING1, ING2, ING4, ING5, INHBB, INKA2, INO80E, INPP5E, INPP5J, INTS5, INTS6L, IQCC, IRF2BP1, IRF2BP2, IRF2BPL, IRGQ, IRS1, IRX3, IRX5, ISG20L2, ISL2, ISX, ITPKC, ITPRIPL2, JAGN1, JMJD4, JOSD1, JPH1, JRK, JRKL, JUND, KBTBD6, KBTBD7, KCNE3, KCNJ11, KCNJ8, KCNK6, KCNV1, KCTD11, KCTD13, KCTD14, KCTD5, KCTD6, KDM8, KIAA0040, KIAA0232, KIAA1586, KICS2, KIF18B, KIFC2, KLF15, KLF16, KLF9, KLHDC10, KLHDC7A, KLHDC8B, KLHL12, KLHL17, KLHL21, KLHL25, KLHL28, KLHL42, KLHL9, KRABD5, KRCC1, KTI12, L3HYPDH, LCMT2, LDAF1, LDB1, LEMD2, LENG8, LETMD1, LFNG, LHX6, LIMD1, LIME1, LIPT1, LIPT2, LMBR1L, LMNTD2, LOC122539214, LPAR2, LPIN1, LPIN2, LPIN3, LRATD1, LRATD2, LRFN4, LRIF1, LRRC14, LRRC20, LSM11, LTB4R, LTB4R2, LUC7L3, LURAP1L, LUZP1, LYPD6, LYSMD1, LYSMD3, LYSMD4, LZTR1, LZTS2, MAB21L4, MACIR, MAFF, MAFG, MAFK, MAGEF1, MAML1, MAN2A2, MAN2C1, MANBAL, MAP3K10, MAPK12, MAPK14, MAPK8IP3, MARS2, MARVELD3, MAST3, MAT2A, MATCAP1, MAVS, MBLAC1, MBLAC2, MCL1, MDM4, MEAK7, MED10, MED18, MED22, MED29, MED7, MED9, MEPCE, METRN, METTL18, METTL3, METTL4, MEX3A, MFAP3, MFSD6L, MGAT2, MICAL3, MICALL2, MIEF2, MIGA2, MIS12, MMP14, MNT, MNX1, MOAP1, MOB2, MOB3C, MOCS3, MON1B, MOSMO, MPP3, MRFAP1L1, MRM1, MRPL49, MRTFA, MSANTD2, MSANTD4, MSL2, MSX1, MSX2, MTERF2, MTERF4, MTHFR, MTNAP1, MTX3, MVD, MXRA8, MYBL1, MYCL, MYPOP, MZF1, NAA40, NABP1, NANP, NAT9, NBEAL2, NCBP2AS2, NCK1, NCR3LG1, NDEL1, NDP, NECTIN4, NEIL1, NEU3, NEURL1B, NFKBIL1, NHLRC3, NIPAL1, NKIRAS2, NKRF, NKX3-1, NLGN2, NLK, NLRX1, NOL3, NOXA1, NPDC1, NR2C2AP, NR2F1, NRARP, NRBP2, NTN3, NUDT14, NUDT18, NUFIP2, NXT1, OPA3, OPLAH, ORC6, ORMDL3, OSBPL7, OSGIN1, OSR2, OTUD1, OTULIN, OXLD1, OXSM, P2RY1, P2RY2, PABIR1, PALM3, PAN2, PANK3, PAQR6, PAQR7, PARP16, PARP6, PARS2, PASK, PATZ1, PAX8, PCED1A, PCGF2, PDCD7, PDE12, PDIK1L, PDP1, PDP2, PDX1, PDXP, PELI3, PELO, PET117, PEX11A, PEX11B, PEX12, PGAP3, PGBD2, PGBD4, PGGHG, PGS1, PHETA1, PHLDA1, PHOSPHO2, PIF1, PIGBOS1, PIGC, PIGQ, PIK3R3, PILRB, PIM2, PIP4P1, PISD, PIWIL4, PKD1, PKDCC, PLAGL2, PLCD4, PLD6, PLEKHF1, PLEKHG4, PLEKHH1, PLEKHJ1, PLEKHN1, PLEKHO2, PLPP6, PLXNA3, PLXNB1, PNISR, PNN, PNRC2, POFUT2, POFUT3, POFUT4, POLG2, POLR1G, POLR2D, POP7, POU5F1B, PPCDC, PPM1F, PPP1R12C, PPP1R15B, PPP1R26, PPP1R3B, PPP1R3D, PPP1R3E, PRDM2, PRELID3A, PRKAB2, PRMT6, PRR14L, PRR15, PRR15L, PRR5L, PRRG1, PRRT3, PRX, PSCA, PSD4, PSMC3IP, PTAR1, PTGER2, PTPDC1, PUS3, PWWP2A, PWWP2B, PXDC1, PYGO2, PYROXD2, R3HCC1L, RAB11FIP2, RAB11FIP5, RAB19, RAB2B, RAB33B, RAB9A, RABIF, RAI1, RANBP6, RAP2B, RAPGEFL1, RASSF1, RASSF10, RASSF7, RBM14, RBM43, RBM48, RBM4B, RBMXL1, RBP5, RCCD1, RDH14, RECQL5, RELL2, RELT, RESF1, RFXAP, RGL3, RHBDD3, RHEBL1, RHOB, RHOBTB1, RHOG, RHOV, RHPN1, RIC1, RIOX1, RNF113A, RNF122, RNF139, RNF146, RNF169, RNF19A, RNF207, RNF215, RNF217, RNF223, RNF227, RNF25, RNF34, RNF43, ROGDI, RPP25L, RPP38, RPS6KL1, RPUSD2, RRS1, RSAD1, RSRP1, RTL10, RTL6, RTP3, RUMY1, RUMY4, RUNDC1, RWDD2A, RWDD3, RXRB, S1PR2, SAC3D1, SACK1B, SAMD10, SAP30L, SASS6, SAYSD1, SCML2, SDHAF1, SDR39U1, SEC31B, SEMA3B, SENP5, SENP8, SEPTIN1, SERTAD1, SERTAD3, SESN1, SH2B1, SH3BP2, SH3BP5L, SHFL, SHROOM1, SIAH1, SIAH2, SIRAL2, SIX4, SIX5, SKIDA1, SLC16A8, SLC19A1, SLC19A2, SLC25A27, SLC25A28, SLC25A29, SLC25A37, SLC25A42, SLC25A44, SLC26A1, SLC26A11, SLC26A6, SLC29A2, SLC30A1, SLC30A4, SLC35C1, SLC35E4, SLC36A1, SLC39A13, SLC46A1, SLC4A3, SLC52A3, SLC61A1, SLC66A1, SLC67A1, SLC9A3, SMAD3, SMCO4, SMCR8, SMG5, SMG8, SMG9, SMIM12, SMIM13, SMYD4, SNAI1, SNN, SNRNP35, SNX11, SNX33, SOCS2, SOCS4, SOCS5, SOCS6, SOCS7, SOWAHB, SOWAHC, SOX12, SOX4, SP5, SPATA2L, SPHK2, SPIN3, SPPL2B, SPRN, SPRTN, SRMS, SS18L1, STBD1, STK35, STON2, SULT1A1, SUOX, SUSD6, SWSAP1, SYCE1L, SYT12, SYT8, SYTL1, TAB1, TADA2B, TAF11, TAF1C, TAF7, TAF8, TAFAZZIN, TAOK2, TBC1D20, TBC1D24, TBC1D2B, TBCC, TBCCD1, TEAD3, TEDC1, TEDC2, TEF, TEFM, TEKTIP1, TELO2, TENT4A, TENT5A, TENT5C, TEPSIN, TERF2IP, TEX14, TFAP2C, TGFB3, TGIF2, THAP10, THAP11, THAP5, THAP6, THEM6, TICAM1, TIFA, TIGD2, TIGD3, TIMM10B, TIMM29, TIMM8A, TJAP1, TK2, TLCD5, TLNRD1, TM2D3, TMC8, TMCO6, TMEM101, TMEM102, TMEM106A, TMEM11, TMEM115, TMEM125, TMEM129, TMEM139, TMEM140, TMEM167B, TMEM17, TMEM170A, TMEM170B, TMEM177, TMEM182, TMEM184A, TMEM185A, TMEM185B, TMEM186, TMEM203, TMEM221, TMEM243, TMEM250, TMEM259, TMEM267, TMEM41A, TMEM60, TMEM79, TMEM86A, TMUB2, TNFAIP1, TNFRSF12A, TNFSF15, TNFSF9, TNK2, TNNI2, TNPO2, TOB1, TOB2, TOMM40L, TOPORS, TOR4A, TP53RK, TPM2, TRAF5, TRAM2, TRIB2, TRIB3, TRIM13, TRIM27, TRIM3, TRIM32, TRIM35, TRIM45, TRIM56, TRIM62, TRIM65, TRIM66, TRIM68, TRMT10C, TRMT2A, TRMT61A, TRMU, TRPM2, TRPV1, TRPV3, TSC22D3, TSLIG2, TSPOAP1, TSSC4, TSTD2, TUBGCP6, TUT1, TWNK, TXLNA, TXNL4B, TYMP, TYSND1, TYW2, UBALD1, UBIAD1, UBN1, UBOX5, UBTD2, UFSP1, UNC119B, UNKL, UPF3B, UQCC4, USP27X, USP35, UTP14C, VAMP1, VANGL2, VCPIP1, VHL, VPS18, VPS37C, VWA1, WDCP, WDR20, WDR27, WDR4, WDR53, WDR5B, WDR6, WDR81, WDR89, WDR90, WHR1, WIPF2, WNT5B, XKR8, XRCC3, YAE1, YJEFN3, YPEL2, YTHDF2, ZBED4, ZBED5, ZBED8, ZBED8L, ZBTB1, ZBTB26, ZBTB3, ZBTB32, ZBTB33, ZBTB37, ZBTB39, ZBTB4, ZBTB40, ZBTB42, ZBTB45, ZBTB47, ZBTB5, ZBTB8A, ZC3H10, ZC3HAV1L, ZCCHC3, ZDHHC18, ZDHHC23, ZDHHC8, ZFC3H1, ZFP14, ZFP36L1, ZFP41, ZFP62, ZFP69, ZFTA, ZFYVE27, ZGLP1, ZGPAT, ZKSCAN2, ZKSCAN3, ZKSCAN8, ZMYND15, ZNF10, ZNF101, ZNF107, ZNF112, ZNF12, ZNF121, ZNF136, ZNF160, ZNF165, ZNF169, ZNF17, ZNF174, ZNF181, ZNF182, ZNF189, ZNF211, ZNF212, ZNF215, ZNF226, ZNF227, ZNF232, ZNF234, ZNF235, ZNF239, ZNF24, ZNF248, ZNF260, ZNF263, ZNF275, ZNF280C, ZNF281, ZNF283, ZNF286A, ZNF316, ZNF318, ZNF319, ZNF322, ZNF324B, ZNF329, ZNF33A, ZNF33B, ZNF343, ZNF346, ZNF354A, ZNF354B, ZNF391, ZNF397, ZNF417, ZNF420, ZNF426, ZNF441, ZNF444, ZNF445, ZNF449, ZNF48, ZNF485, ZNF488, ZNF490, ZNF497, ZNF500, ZNF514, ZNF516, ZNF517, ZNF518A, ZNF518B, ZNF524, ZNF526, ZNF551, ZNF552, ZNF555, ZNF561, ZNF563, ZNF566, ZNF574, ZNF576, ZNF579, ZNF581, ZNF586, ZNF587, ZNF587B, ZNF589, ZNF594, ZNF607, ZNF609, ZNF619, ZNF620, ZNF628, ZNF629, ZNF641, ZNF644, ZNF646, ZNF655, ZNF668, ZNF670, ZNF672, ZNF680, ZNF69, ZNF691, ZNF692, ZNF696, ZNF697, ZNF70, ZNF708, ZNF71, ZNF710, ZNF717, ZNF718, ZNF721, ZNF74, ZNF740, ZNF747, ZNF749, ZNF75D, ZNF764, ZNF765, ZNF766, ZNF768, ZNF775, ZNF776, ZNF782, ZNF783, ZNF784, ZNF785, ZNF791, ZNF800, ZNF81, ZNF814, ZNF830, ZNF839, ZNF84, ZNF862, ZNF865, ZNF875, ZNF878, ZNF892, ZNHIT2, ZSCAN12, ZSCAN16, ZSCAN2, ZSCAN21, ZSCAN22, ZSCAN26, ZSCAN29, ZSCAN9, ZSWIM1, ZSWIM3, ZXDA, ZXDB, ZXDC
Column: 41467_2020_18266_MOESM6_ESM.xlsx-GANP_GO-terms-Unnamed_9
Caption: the nuclear pore and thereby to help to control gene expression during development and differentiation**3**  Supplementary Data 3

Genes (147): ABHD15, ADAP2, AMH, AMOTL2, ANKRD54, ARFIP1, ARID4B, ARL14, ARL14EP, ASPHD2, C17orf67, C1orf226, C2orf15, CABLES1, CABP4, CCDC97, CDC14A, CENPT, CEP19, CHRM3, CMPK2, CNST, CWC25, DCLRE1C, DENND2C, DFFB, DLC1, DTL, EPHA4, EPOR, FAAH, FOXP1, FRMD6, FYN, GATA2, GJA3, GMNN, GRB7, GRHL2, H1-2, H2AC11, H2AC13, H2AC14, H2AC16, H2AC20, H2AC25, H2AC4, H2AC8, H2BC12, H2BC13, H2BC14, H2BC15, H2BC17, H2BC21, H2BC26, H2BC5, H2BC6, H2BC8, H2BC9, H3C12, H3C13, H3C7, H4C12, H4C13, H4C4, HCN2, HES7, HEXD, ID1, ID3, IFIT3, IL36RN, INO80E, INPP5J, KDM5B, KDM8, LARGE1, LATS2, MAOB, MAP3K8, MAVS, MBP, MED18, MIER2, MLLT10, MMP14, MNX1, MTF2, MTUS1, MYCL, MYRIP, NBEAL2, NEIL1, NLGN2, NRP1, ORC1, OVOL1, PARP6, PASK, PAXIP1, PELI3, PER1, PIM3, PLAUR, POU5F1B, PPARA, PREP, RNF126, ROR1, SAC3D1, SAP30L, SASH1, SH3RF1, SIK3, SIPA1, SLC16A8, SLC1A1, SLC25A24, SLC26A6, SLC6A8, SLC71A1, SLC7A5, SMCO4, SNX9, SPATS2L, TADA1, TAF11, TDG, TENM3, TEPSIN, TEX10, TGFB3, THAP6, TMEM79, TNFRSF10D, TRAM2, VPS13B, VWA1, WDR90, YJEFN3, ZFC3H1, ZGLP1, ZNF180, ZNF408, ZNF490, ZNF57, ZNF79
Column: 41467_2020_18266_MOESM6_ESM.xlsx-Supplementary_Fig_7c-Unnamed_4
Caption: the nuclear pore and thereby to help to control gene expression during development and differentiation**3**  Supplementary Data 3

Paper: PMC7486939 (part 2 of 5)
